Paper: PMC11098672
Gene lists read by software from the paper's tables and supplementary files (Rummagene). Names were converted to human gene symbols, whatever the organism studied; row order is not kept.

Column: main.nxml-Table_1-Bifunctional-lncRNA
Genes (8): SMIM26, TUNAR, SPAAR, MTLN, MRLN, NBDY, TINCR, SMIM30
